Paper: PMC11975021
Gene lists read by software from the paper's tables and supplementary files (Rummagene). Names were converted to human gene symbols, whatever the organism studied; row order is not kept.

Column: nihpp-rs5588592v1.nxml-Table_3-Gene
Genes (19): AFF3, AHI1, BACH2, CD226, CD6, CD69, DENND1B, FYN, HLA-DQB1, IFIH1, JAZF1, NFKB1, NR4A3, RGS1, RHOH, STAT4, THEMIS, TNFAIP3, TOX
